Paper: PMC7661748 (part 4 of 4)
Gene lists read by software from the paper's tables and supplementary files (Rummagene). Names were converted to human gene symbols, whatever the organism studied; row order is not kept.

Column: Table_1.XLSX-Deletions-Unnamed_36
Caption: located within the amplified regions. whereas the deleted regions contained most of these genes (**Supplementary Tables S1**)  Click here for additional data file
Genes (776): AARS1 ABAT ABCA3 ABCC1 ABCC11 ABCC12 ABCC6 ACD ACSF3 ACSM1 ACSM2A ACSM2B ACSM3 ACSM5 ADAD2 ADAMTS18 ADAT1 ADCY7 ADCY9 ADGRG1 ADGRG3 ADGRG5 AGRP AHSP AKTIP ALDOA ALG1 AMDHD2 AMFR ANKRD11 ANKS3 ANKS4B ANTKMT AP1G1 APOBR APRT AQP8 ARHGAP17 ARHGDIG ARL2BP ARL6IP1 ARMC5 ASPHD1 ATF7IP2 ATMIN ATP2A1 ATP2C2 ATP6V0C ATP6V0D1 ATXN1L ATXN2L AXIN1 B3GNT9 BAIAP3 BANP BBS2 BCAR1 BCKDK BCL7C BCO1 BEAN1 BFAR BICDL2 BMERB1 BOLA2 BOLA2B BRD7 BRICD5 C16orf46 C16orf54 C16orf78 C16orf82 C16orf86 C16orf89 C16orf90 C16orf95 C16orf96 C1QTNF8 CA5A CA7 CACNA1H CACNG3 CALB2 CAPN15 CAPNS2 CARHSP1 CARMIL2 CASKIN1 CBFA2T3 CBFB CBLN1 CCDC102A CCDC154 CCDC78 CCL17 CCL22 CCNF CCP110 CD19 CD2BP2 CDH1 CDH11 CDH13 CDH15 CDH16 CDH3 CDH5 CDH8 CDIP1 CDIPT CDK10 CDR2 CDT1 CDYL2 CEMP1 CENPN CENPT CEP20 CES1 CES2 CES3 CES4A CES5A CETP CFAP119 CFAP20 CFAP263 CFDP1 CHD9 CHMP1A CHP2 CHST4 CHST5 CHST6 CHTF18 CHTF8 CIAO2B CIAO3 CIAPIN1 CIBAR2 CIITA CKLF CKLF-CMTM1 CLCN7 CLDN6 CLDN9 CLEC16A CLEC18A CLEC18B CLEC18C CLEC3A CLMB CLN3 CMC2 CMIP CMTM1 CMTM2 CMTM3 CMTM4 CMTR2 CNEP1R1 CNGB1 CNOT1 CNTNAP4 COG4 COG7 COG8 COQ7 COQ9 CORO1A CORO7 CORO7-PAM16 COTL1 COX4I1 COX6A2 CPNE2 CPNE7 CPPED1 CRAMP1 CREBBP CRISPLD2 CRYM CSNK2A2 CTCF CTF1 CTRB1 CTRB2 CTRL CTU2 CX3CL1 CYB5B CYBA CYLD DBNDD1 DCTN5 DCTPP1 DCUN1D3 DDX19A DDX19B DDX28 DECR2 DEF8 DEXI DHODH DHX38 DNAAF1 DNAAF8 DNAH3 DNAJA2 DNAJA3 DNASE1 DNASE1L2 DOC2A DOK4 DPEP1 DPEP2 DPEP3 DRC4 DRC7 DUS2 DYNC1LI2 DYNLRB2 E2F4 E4F1 EARS2 ECI1 EDC4 EEF2K EEF2KMT EIF3C EIF3CL ELMO3 ELOB EMC8 EME2 EMP2 ENKD1 ERCC4 ERI2 ERN2 ESRP2 EXOC3L1 EXOSC6 FA2H FAHD1 FAM234A FANCA FBRS FBXL16 FBXL19 FBXL8 FBXO31 FCSK FHOD1 FIMP1 FLYWCH1 FLYWCH2 FOXC2 FOXF1 FOXL1 FTO FUS GABARAPL2 GALNS GAN GCSH GDE1 GDPD3 GFER GFOD2 GGA2 GINS2 GINS3 GLG1 GLIS2 GLYR1 GNAO1 GNG13 GNPTG GOT2 GP2 GPR139 GPRC5B GPT2 GREP1 GRIN2A GSE1 GSG1L GSPT1 GTF3C1 HAGH HAGHL HAPSTR1 HAS3 HBA1 HBA2 HBM HBQ1 HBZ HCFC1R1 HDIP1 HEATR3 HERPUD1 HIRIP3 HMOX2 HP HPR HS3ST2 HS3ST4 HS3ST6 HSBP1 HSD11B2 HSD17B2 HSD3B7 HSDL1 HSF4 HYDIN IFT140 IFT38 IGFALS IGSF6 IL17C IL21R IL27 IL32 IL34 IL4R INO80E IQCK IRF8 IRX3 IRX5 IRX6 IST1 ITFG1 ITGAD ITGAL ITGAM ITGAX ITPRIPL2 JMJD8 JPH3 KARS1 KAT8 KATNB1 KATNIP KCNG4 KCTD13 KCTD19 KCTD5 KDM8 KIAA0513 KIF22 KIFC3 KLHDC4 KLHL36 KNOP1 KRABD5 KREMEN2 LAT LCAT LCMT1 LDAF1 LDHD LITAF LMF1 LONP2 LPCAT2 LRRC36 LUC7L LYRM1 MAF MAP1LC3B MAPK3 MAPK8IP3 MARF1 MARVELD3 MATCAP1 MAZ MBTPS1 MC1R MCRIP2 MEAK7 MEFV MEIOB METRN METTL22 METTL26 METTL9 MGRN1 MLKL MLST8 MLYCD MMP15 MMP2 MMP25 MON1B MOSMO MPG MPHOSPH6 MPV17L MRPL28 MRPS34 MRTFB MSLN MSRB1 MT1A MT1B MT1E MT1F MT1G MT1H MT1M MT1X MT2A MT3 MT4 MTHFSD MTSS2 MVD MVP MYH11 MYL11 MYLK3 N4BP1 NAA60 NAE1 NAGPA NDE1 NDRG4 NDUFAB1 NDUFB10 NECAB2 NETO2 NFAT5 NFATC2IP NFATC3 NHERF2 NHLRC4 NIP7 NKD1 NLRC3 NLRC5 NME3 NME4 NMRAL1 NOB1 NOD2 NOL3 NOMO1 NOMO2 NOMO3 NOXO1 NPIPB3 NPRL3 NPW NQO1 NRN1L NSMCE1 NTAN1 NTHL1 NTN3 NUBP1 NUBP2 NUDT16L1 NUDT21 NUDT7 NUP93 NUPR1 NUTF2 OGFOD1 OR1F1 OR2C1 ORAI3 ORC6 OSGIN1 OTOA PABPN1L PAGR1 PALB2 PAM16 PAQR4 PARD6A PARN PDF PDIA2 PDILT PDP2 PDPK1 PDPR PDXDC1 PDZD9 PGAP6 PGP PHAF1 PHKB PHKG2 PHLPP2 PIEZO1 PIGQ PKD1 PKD1L2 PKD1L3 PKMYT1 PLA2G10 PLA2G15 PLCG2 PLEKHG4 PLK1 PLLP PMFBP1 PMM2 POLR2C POLR3E POLR3K PPL PPP4C PRDM7 PRKCB PRM1 PRM2 PRM3 PRMT7 PRR14 PRR35 PRRT2 PRSS21 PRSS22 PRSS27 PRSS33 PRSS36 PRSS41 PRSS53 PRSS54 PRSS8 PSKH1 PSMB10 PSMD7 PSME3IP1 PTX4 PYCARD PYDC1 QPRT RAB11FIP3 RAB26 RAB40C RABEP2 RANBP10 RBBP6 RBFOX1 RBL2 RFWD3 RGS11 RHBDF1 RHBDL1 RHOT2 RIPOR1 RMI2 RNF151 RNF166 RNF40 RNPS1 ROGDI RPGRIP1L RPL13 RPL3L RPS15A RPS2 RPUSD1 RRAD RRN3 RSL1D1 RSPRY1 RUSF1 SALL1 SBK1 SCNN1B SCNN1G SDR42E1 SEC14L5 SEPHS2 SETD1A SETD6 SEZ6L2 SF3B3 SGF29 SH2B1 SHCBP1 SHISA9 SIAH1 SLC12A3 SLC12A4 SLC22A31 SLC38A7 SLC38A8 SLC5A11 SLC5A2 SLC6A2 SLC7A5 SLC7A6 SLC7A6OS SLC9A5 SLX1A SLX1B SLX4 SMG1 SMPD3 SNAI3 SNN SNRNP25 SNTB2 SNX20 SNX29 SOCS1 SOX8 SPATA2L SPATA33 SPG7 SPIRE2 SPMIP8 SPN SPNS1 SPSB3 SRCAP SRL SRRM2 SSTR5 ST3GAL2 STUB1 STX1B STX4 SULT1A1 SULT1A2 SULT1A3 SULT1A4 SYCE1L SYNGR3 SYT17 TAF1C TANGO6 TAOK2 TAT TBC1D10B TBC1D24 TBL3 TBX6 TCF25 TEDC2 TEKT5 TELO2 TENT4B TERB1 TERF2 TERF2IP TFAP4 TGFB1I1 THAP11 THOC6 THUMPD1 TIGD7 TK2 TLCD3B TMC5 TMC7 TMED6 TMEM114 TMEM170A TMEM186 TMEM204 TMEM208 TMEM219 TMEM231 TNFRSF12A TNFRSF17 TNP2 TNRC6A TOX3 TP53TG3 TP53TG3B TP53TG3C TPPP3 TPSAB1 TPSB2 TPSD1 TPSG1 TRADD TRAF7 TRAP1 TRAPPC2L TRIM72 TSC2 TSNAXIP1 TSR3 TUBB3 TUFM TVP23A TXNDC11 TXNL4B UBALD1 UBE2I UBFD1 UBN1 UMOD UNKL UQCC4 UQCRC2 USB1 USP10 USP31 USP7 UTP4 VAC14 VASN VAT1L VKORC1 VPS35 VPS35L VPS4A VPS9D1 VWA3A WDR24 WDR59 WDR90 WFDC1 WFIKKN1 WWOX WWP2 XPO6 XYLT1 YPEL3 ZC3H18 ZC3H7A ZCCHC14 ZDHHC1 ZDHHC7 ZFHX3 ZFP1 ZFP90 ZFPM1 ZG16 ZG16B ZKSCAN2 ZNF174 ZNF19 ZNF200 ZNF205 ZNF213 ZNF23 ZNF263 ZNF267 ZNF276 ZNF319 ZNF423 ZNF469 ZNF48 ZNF500 ZNF597 ZNF598 ZNF629 ZNF646 ZNF668 ZNF688 ZNF689 ZNF747 ZNF75A ZNF764 ZNF768 ZNF771 ZNF778 ZNF785 ZNF821 ZNF843 ZNRF1 ZP2 ZSCAN10 ZSCAN32

Column: Table_1.XLSX-Deletions-Unnamed_37
Caption: located within the amplified regions. whereas the deleted regions contained most of these genes (**Supplementary Tables S1**)  Click here for additional data file
Genes (1106): AANAT AARSD1 AATF ABCA10 ABCA5 ABCA6 ABCA8 ABCA9 ABCC3 ABHD15 ABI3 ABR ACACA ACADVL ACAP1 ACBD4 ACE ACLY ACOX1 ACSF2 ACTG1 ADAM11 ADAP2 ADORA2B ADPRM AFMID AIPL1 AKAP1 AKAP10 ALDH3A1 ALDH3A2 ALDOC ALKBH5 ALOX12 ALOX12B ALOX15 ALOX15B ALOXE3 ALYREF AMZ2 ANAPC11 ANKFN1 ANKFY1 ANKRD13B ANKRD40 ANKRD40CL AOC2 AOC3 AP2B1 APOH APPBP2 ARHGAP23 ARHGAP27 ARHGAP44 ARHGDIA ARHGEF15 ARL16 ARL17A ARL17B ARL4D ARL5C ARMC7 ARRB2 ARSG ASB16 ASGR1 ASGR2 ASIC2 ASPA ASPSCR1 ATAD5 ATP1B2 ATP2A3 ATP5MC1 ATP5PD ATP6V0A1 ATPAF2 ATXN7L3 AURKB AXIN2 B4GALNT2 B9D1 BACC1 BAHCC1 BAIAP2 BCAS3 BCL6B BECN1 BHLHA9 BIRC5 BLMH BLTP2 BORCS6 BPTF BRCA1 BRIP1 BTBD17 C17orf100 C17orf107 C17orf58 C17orf67 C17orf75 C17orf78 C1QBP C1QL1 C1QTNF1 CA10 CA4 CACNA1G CACNB1 CACNG1 CACNG4 CACNG5 CALCOCO2 CAMKK1 CAMTA2 CANT1 CARD14 CASC3 CASKIN2 CAVIN1 CBX1 CBX2 CBX4 CBX8 CCDC137 CCDC144A CCDC40 CCDC42 CCDC43 CCDC47 CCDC57 CCL1 CCL11 CCL13 CCL14 CCL15 CCL16 CCL18 CCL2 CCL23 CCL3 CCL3L1 CCL3L3 CCL4 CCL4L1 CCL4L2 CCL5 CCL7 CCL8 CCR10 CCR7 CCT6B CD300A CD300C CD300E CD300LB CD300LD CD300LF CD300LG CD68 CD7 CD79B CDC27 CDC42EP4 CDC6 CDK12 CDK3 CDK5R1 CDK5RAP3 CDR2L CDRT15 CDRT15L2 CDRT4 CENPV CEP112 CEP95 CFAP52 CFAP97D1 CHAD CHCT1 CHD3 CHMP6 CHRNB1 CHRNE CISD3 CLDN7 CLEC10A CLTC CNP CNTD1 CNTNAP1 CNTROB COA3 COASY COG1 COIL COL1A1 COPRS COPS3 COPZ2 CORO6 COX10 COX11 CPD CPSF4L CRHR1 CRK CRLF3 CRYBA1 CSF3 CSH1 CSH2 CSHL1 CSNK1D CTC1 CTDNEP1 CTNS CUEDC1 CWC25 CXCL16 CYB561 CYB5D1 CYB5D2 CYBC1 CYGB CYTH1 DBF4B DCAF7 DCAKD DCXR DDX42 DDX5 DDX52 DERL2 DGKE DHRS11 DHRS13 DHRS7B DHRS7C DHX33 DHX40 DHX58 DHX8 DLG4 DLX3 DLX4 DNAAF19 DNAH17 DNAH2 DNAH9 DNAI2 DNAJC7 DOC2B DPH1 DRC3 DRG2 DUS1L DUSP14 DUSP3 DVL2 DYNLL2 EFCAB13 EFCAB3 EFCAB5 EFNB3 EFTUD2 EIF1 EIF4A1 EIF4A3 EIF5A ELAC2 ELP5 EMC6 EME1 ENDOV ENGASE ENO3 ENPP7 EPN2 EPN3 EPOP EPX ERAL1 ERBB2 ERLN ERN1 ETV4 EVI2A EVI2B EVPL EVPLL EXOC7 EZH1 FAAP100 FADS6 FAM117A FAM171A2 FAM20A FAM222B FASN FBF1 FBXL20 FBXO39 FBXO47 FBXW10 FBXW10B FDXR FGF11 FKBP10 FLCN FLII FLOT2 FMNL1 FN3K FN3KRP FNDC8 FOXJ1 FOXK2 FOXN1 FOXO3B FSCN2 FTSJ3 FXR2 FZD2 G6PC1 G6PC3 GAA GABARAP GALK1 GALR2 GAS2L2 GAS7 GAST GCGR GDPD1 GEMIN4 GFAP GGA3 GGNBP2 GGT6 GH1 GH2 GHDC GID4 GIP GIT1 GJC1 GJD3 GLOD4 GLP2R GLTPD2 GNA13 GNGT2 GOSR1 GOSR2 GP1BA GPATCH8 GPR142 GPR179 GPRC5C GPS1 GPS2 GRAP GRAPL GRB2 GRB7 GRIN2C GRN GSDMA GSDMB GUCY2D H3-3B HAP1 HASPIN HCRT HDAC5 HEATR6 HEATR9 HELZ HES7 HEXD HEXIM1 HEXIM2 HGS HIC1 HID1 HIGD1B HLF HNF1B HOXB1 HOXB13 HOXB2 HOXB3 HOXB4 HOXB5 HOXB6 HOXB7 HOXB8 HOXB9 HROB HS3ST3A1 HS3ST3B1 HSD17B1 HSF5 HSPB9 ICAM2 IFI35 IFT20 IGF2BP1 IGFBP4 IKZF3 IL40 INCA1 INPP5K INTS2 ITGA2B ITGA3 ITGAE ITGB3 ITGB4 JMJD6 JPT1 JUP KANSL1 KAT2A KAT7 KCNAB3 KCNH4 KCNH6 KCNJ12 KCNJ16 KCNJ18 KCNJ2 KCTD11 KCTD2 KDM6B KIAA0753 KIF18B KIF19 KIF1C KIF2B KLHL10 KLHL11 KPNA2 KPNB1 KRABD2 KRT10 KRT12 KRT13 KRT14 KRT15 KRT16 KRT17 KRT19 KRT20 KRT222 KRT23 KRT24 KRT25 KRT26 KRT27 KRT28 KRT31 KRT32 KRT33A KRT33B KRT34 KRT35 KRT36 KRT37 KRT38 KRT39 KRT40 KRT9 KRTAP1-1 KRTAP1-3 KRTAP1-5 KRTAP16-1 KRTAP17-1 KRTAP2-1 KRTAP2-2 KRTAP2-4 KRTAP3-1 KRTAP3-2 KRTAP3-3 KRTAP4-1 KRTAP4-11 KRTAP4-12 KRTAP4-2 KRTAP4-3 KRTAP4-4 KRTAP4-5 KRTAP4-6 KRTAP4-7 KRTAP4-8 KRTAP4-9 KRTAP9-1 KRTAP9-2 KRTAP9-3 KRTAP9-4 KRTAP9-8 KRTAP9-9 KSR1 LASP1 LGALS3BP LGALS9 LGALS9B LGALS9C LHX1 LIAT1 LIG3 LIMD2 LLGL1 LLGL2 LMTK1 LOC728392 LPO LRRC37A LRRC37A2 LRRC37A3 LRRC37B LRRC3C LRRC45 LRRC46 LRRC59 LRRC75A LSM12 LUC7L3 LYRM9 LYZL6 MAFG MAP2K3 MAP2K4 MAP2K6 MAP3K14 MAP3K3 MAPK7 MAPT MBTD1 MCRIP1 MED1 MED11 MED13 MED24 MED31 MED9 MEIOC MEOX1 METRNL METTL16 METTL23 METTL2A MFAP4 MFSD11 MFSD6L MGAT5B MIEF2 MIEN1 MIF4GD MILR1 MINK1 MIS12 MKS1 MLLT6 MLX MMD MMP28 MNT MPDU1 MPO MPP2 MPP3 MPRIP MRC2 MRM1 MRM3 MRPL10 MRPL12 MRPL27 MRPL38 MRPL45 MRPL58 MRPS23 MRPS7 MSI2 MSL1 MTMR4 MTNAP1 MXRA7 MYADML2 MYBBP1A MYCBPAP MYH1 MYH10 MYH13 MYH2 MYH3 MYH4 MYH8 MYL4 MYO15A MYO15B MYO18A MYO19 MYO1C MYO1D MYOCD NAA38 NACA2 NAGLU NAGS NARF NAT9 NATD1 NBR1 NCBP3 NCOR1 NDEL1 NDUFAF8 NEK8 NEURL4 NEUROD2 NF1 NFE2L1 NGFR NHERF1 NKIRAS2 NLE1 NLGN2 NLK NLRP1 NME1 NME1-NME2 NME2 NMT1 NOG NOL11 NOS2 NOTUM NPB NPEPPS NPLOC4 NPTX1 NR1D1 NSF NSRP1 NT5C NT5C3B NT5M NTN1 NUFIP2 NUP85 NUP88 NXN NXPH3 ODAD4 ODF4 OGFOD3 OMG OR1A1 OR1A2 OR1D2 OR1D4 OR1D5 OR1E1 OR1E2 OR1G1 OR3A1 OR3A2 OR3A3 OR4D1 OR4D2 ORMDL3 OSBPL7 OTOP2 OTOP3 OVCA2 OXLD1 P2RX1 P2RX5 P3H4 P4HB PAFAH1B1 PCGF2 PCTP PCYT2 PDE6G PDK2 PECAM1 PELP1 PEMT PER1 PEX12 PFAS PFN1 PGAP3 PGBDF PGS1 PHB1 PHF12 PHF23 PHOSPHO1 PIGL PIGS PIGW PIK3R5 PIK3R6 PIMREG PIP4K2B PIPOX PIRT PITPNA PITPNC1 PITPNM3 PLCD3 PLD2 PLD6 PLEKHH3 PLEKHM1 PLSCR3 PLXDC1 PMP22 PNMT PNPO POLDIP2 POLG2 POLR2A PPM1D PPM1E PPP1R1B PPP1R27 PPP1R9B PPY PRAC1 PRAC2 PRCD PRKAR1A PRKCA PROCA1 PRPF8 PRPSAP1 PRPSAP2 PRR11 PRR15L PRR29 PSMB3 PSMB6 PSMC3IP PSMC5 PSMD11 PSMD12 PSMD3 PSME3 PTRH2 PVALEF PYCR1 PYY QRICH2 QTGAL RAB11FIP4 RAB34 RAB37 RAB40B RAB5C RABEP1 RAC3 RAD51C RAD51D RAI1 RAMP2 RANGRF RAP1GAP2 RAPGEFL1 RARA RASD1 RASL10B RBFOX3 RCVRN RDM1 RECQL5 RETREG3 RFFL RFLNB RFNG RGS9 RHBDF2 RHBDL3 RHOT1 RILP RNASEK RND2 RNF112 RNF135 RNF157 RNF167 RNF213 RNF222 RNF43 RNFT1 RPA1 RPAIN RPH3AL RPL19 RPL23 RPL23A RPL26 RPL27 RPL38 RPRML RPS6KB1 RPTOR RSAD1 RSKR RTN4RL1 RUNDC1 RUNDC3A SACK1G SAMD14 SAP30BP SARM1 SAT2 SCARF1 SCIMP SCN4A SCO1 SCPEP1 SCRN2 SDF2 SDK2 SEBOX SEC14L1 SECTM1 SENP3 SEPTIN4 SERPINF1 SERPINF2 SEZ6 SGCA SGSH SGSM2 SHBG SHISA6 SHMT1 SHPK SIRT7 SKA2 SKAP1 SLC13A2 SLC13A5 SLC16A11 SLC16A13 SLC16A3 SLC16A5 SLC16A6 SLC25A10 SLC25A11 SLC25A19 SLC25A35 SLC25A39 SLC26A11 SLC2A4 SLC35B1 SLC35G3 SLC35G6 SLC38A10 SLC38A12 SLC39A11 SLC43A2 SLC46A1 SLC47A1 SLC47A2 SLC4A1 SLC52A1 SLC5A10 SLC6A4 SLFN11 SLFN12 SLFN12L SLFN13 SLFN14 SLFN5 SMARCD2 SMARCE1 SMCR8 SMG6 SMG8 SMIM5 SMTNL2 SMURF2 SMYD4 SNF8 SNX11 SOCS3 SOCS7 SOST SOX15 SOX9 SP2 SP6 SPACA3 SPAG5 SPAG7 SPAG9 SPATA20 SPATA22 SPATA32 SPDYE4 SPECC1 SPEM1 SPEM2 SPHK1 SPMAP1 SPNS2 SPNS3 SPOP SPPL2C SRCIN1 SREBF1 SRP68 SRR SRSF1 SRSF2 SSH2 SSTR2 ST6GALNAC1 ST6GALNAC2 STAC2 STARD3 STAT3 STAT5A STAT5B STH STRADA STX8 STXBP4 SUMO2 SUPT4H1 SUPT6H SUZ12 SYNGR2 SYNRG TAC4 TACO1 TADA2A TAF15 TANC2 TAOK1 TAX1BP3 TBC1D16 TBC1D26 TBC1D28 TBC1D3 TBC1D3B TBC1D3C TBC1D3F TBC1D3G TBC1D3H TBCD TBKBP1 TBX2 TBX21 TBX4 TCAP TEFM TEKT1 TEKT3 TEN1 TEPSIN TEX14 TEX19 TEX2 THRA TIMM22 TIMP2 TK1 TLCD1 TLCD2 TLCD3A TLK2 TM4SF5 TMC6 TMC8 TMEM100 TMEM101 TMEM102 TMEM106A TMEM107 TMEM11 TMEM132E TMEM220 TMEM235 TMEM256 TMEM88 TMEM92 TMEM94 TMEM95 TMEM97 TMEM98 TMIGD1 TMUB2 TNFAIP1 TNFRSF13B TNFSF12 TNFSF12-TNFSF13 TNFSF13 TNK1 TNRC6C TNS4 TOB1 TOM1L1 TOM1L2 TOP2A TOP3A TP53 TP53I13 TRAF4 TRAPPC1 TRARG1 TRIM16 TRIM25 TRIM37 TRIM47 TRIM65 TRPV1 TRPV2 TRPV3 TSEN54 TSPAN10 TSPOAP1 TSR1 TTC19 TTLL6 TTYH2 TUBD1 TUBG1 TUBG2 TVP23B TVP23C-CDRT4 TXNDC17 UBALD2 UBB UBE2G1 UBE2O UBE2Z UBTF ULK2 UNC119 UNC13D UNC45B UNK USH1G USP22 USP32 USP36 USP43 USP6 UTP18 UTP6 UTS2R VAMP2 VAT1 VCF1 VEZF1 VMA12 VMO1 VMP1 VPS25 VPS53 VTN WBP2 WDR45B WDR81 WFIKKN2 WIPF2 WIPI1 WNK4 WNT3 WNT9B WRAP53 WSB1 WSCD1 XAF1 XYLT2 YBX2 YPEL2 YWHAE ZACN ZBTB4 ZFP3 ZMYND15 ZNF18 ZNF207 ZNF232 ZNF286A ZNF287 ZNF385C ZNF594 ZNF624 ZNF652 ZNF750 ZNF830 ZNHIT3 ZPBP2 ZSWIM7 ZZEF1

Column: fgene-11-507816.nxml--Gene_Symbol
Caption: SUFU (22%). Most of them were predicted as pathogenic by SIFT, PolyPhen-2, or MutationTaster (**Table 2**)  The pathogenicity of the somatic mutations in spinal schwannoma by SIFT, PolyPhen-2, and MutationTasterATMCHD4FAT1KMT2DMED12NF2SUFU
Genes (7): ATM CHD4 FAT1 KMT2D MED12 NF2 SUFU
